Source: Rummagene, which extracts columns of genes from supplementary tables. Genes are given as human symbols even where the study used another organism, and not in the table's order.

Genes (19): C11orf58 ERGIC1 TFDP2 RFTN2 STMN1 GNL3L PLEKHH1 ZNF280C FGF2 TMEM120B IRAK3 RNF24 TNRC6A DNAL1 NUDT19 APOBEC3F CLOCK SYNC OCRL
Column: 5976127.f1.docx-0-Genes
Caption: Table S1: primers of target genes for qRT-PCR  Click here for additional data file

Paper: PMC7787740
